Gene lists read by software from the paper's tables and supplementary files (Rummagene). Names were converted to human gene symbols, whatever the organism studied; row order is not kept.

Genes (13): ACTA2, CCN2, CDH1, EPCAM, GAPDH, ID1, ID3, KRT18, OVOL1, SMAD4, SMAD6, SMAD7, VIM
Column: 41392_2022_944_MOESM1_ESM.docx-0-Gene
Caption: compared with those cell lines grouped into a less aggressive luminal subtype (Supplementary Fig. **1a**)  SUPPLEMENTAL MATERIAL

Paper: PMC9050647
